Paper: PMC9095732
Source: Rummagene, which extracts columns of genes from supplementary tables. Genes are given as human symbols even where the study used another organism, and not in the table's order.

Column: LSA-2021-01348_SdataF1.2.xlsx-Figure_1C-GeneSymbol
Genes (513): AAK1, ABL1, ABL2, ACVR1, ACVR1B, ACVR1C, ACVR2A, ACVR2B, ACVRL1, ADCK1, ADCK2, ADCK5, AKT1, AKT2, AKT3, ALK, ALPK1, ALPK2, ALPK3, AMHR2, ANKK1, ARAF, ATM, ATR, AURKA, AURKB, AURKC, AXL, BCKDK, BLK, BMP2K, BMPR1A, BMPR1B, BMPR2, BMX, BRAF, BRSK1, BRSK2, BTK, BUB1, BUB1B, CAMK1, CAMK1D, CAMK1G, CAMK2A, CAMK2B, CAMK2D, CAMK2G, CAMK4, CAMKK1, CAMKK2, CAMKV, CASK, CDC42BPA, CDC42BPB, CDC42BPG, CDC7, CDK1, CDK10, CDK11B, CDK12, CDK13, CDK14, CDK15, CDK16, CDK17, CDK18, CDK19, CDK2, CDK20, CDK3, CDK4, CDK5, CDK6, CDK7, CDK8, CDK9, CDKL1, CDKL2, CDKL3, CDKL4, CDKL5, CHEK1, CHEK2, CHUK, CILK1, CIT, CLK1, CLK2, CLK3, CLK4, COPB1, COQ8A, COQ8B, CSF1R, CSK, CSNK1A1, CSNK1A1L, CSNK1D, CSNK1E, CSNK1G1, CSNK1G2, CSNK1G3, CSNK2A1, CSNK2A2, CSNK2A3, DAPK1, DAPK2, DAPK3, DCLK1, DCLK2, DCLK3, DDR1, DDR2, DMPK, DSTYK, DYRK1A, DYRK1B, DYRK2, DYRK3, DYRK4, EEF2K, EGFR, EIF2AK1, EIF2AK2, EIF2AK3, EIF2AK4, EPHA1, EPHA10, EPHA2, EPHA3, EPHA4, EPHA5, EPHA6, EPHA7, EPHA8, EPHB1, EPHB2, EPHB3, EPHB4, EPHB6, ERBB2, ERBB3, ERBB4, ERN1, ERN2, FASTK, FER, FES, FGFR1, FGFR2, FGFR3, FGFR4, FGR, FLT1, FLT3, FLT4, FRK, FYN, GAK, GRK1, GRK2, GRK3, GRK4, GRK5, GRK6, GRK7, GSK3A, GSK3B, GUCY2C, GUCY2D, GUCY2F, HASPIN, HCK, HIPK1, HIPK2, HIPK3, HIPK4, HUNK, IGF1R, IKBKB, IKBKE, ILK, INSR, INSRR, IRAK1, IRAK2, IRAK3, IRAK4, ITK, JAK1, JAK2, JAK3, KALRN, KDR, KIT, KPNB1, KSR1, KSR2, LATS1, LATS2, LCK, LIMK1, LIMK2, LMTK1, LMTK2, LMTK3, LRRK1, LRRK2, LTK, LYN, MAK, MAP2K1, MAP2K2, MAP2K3, MAP2K4, MAP2K5, MAP2K6, MAP2K7, MAP3K1, MAP3K10, MAP3K11, MAP3K12, MAP3K13, MAP3K14, MAP3K15, MAP3K19, MAP3K2, MAP3K20, MAP3K3, MAP3K4, MAP3K5, MAP3K6, MAP3K7, MAP3K8, MAP3K9, MAP4K1, MAP4K2, MAP4K3, MAP4K4, MAP4K5, MAPK1, MAPK10, MAPK11, MAPK12, MAPK13, MAPK14, MAPK15, MAPK3, MAPK4, MAPK6, MAPK7, MAPK8, MAPK9, MAPKAPK2, MAPKAPK3, MAPKAPK5, MARK1, MARK2, MARK3, MARK4, MAST1, MAST2, MAST3, MAST4, MASTL, MATK, MELK, MERTK, MET, MINK1, MKNK1, MKNK2, MLKL, MOK, MOS, MST1R, MTOR, MUSK, MYLK, MYLK2, MYLK3, MYLK4, MYO3A, MYO3B, NEK1, NEK10, NEK11, NEK2, NEK3, NEK4, NEK5, NEK6, NEK7, NEK8, NEK9, NIM1K, NLK, NPR1, NPR2, NRBP1, NRBP2, NRK, NTRK1, NTRK2, NTRK3, NUAK1, NUAK2, NUP98, OBSCN, OXSR1, PAK1, PAK2, PAK3, PAK4, PAK5, PAK6, PAN3, PASK, PBK, PDGFRA, PDGFRB, PDIK1L, PDK1, PDK2, PDK3, PDK4, PDPK1, PEAK1, PHKG1, PHKG2, PIK3CA, PIK3CG, PIK3R4, PIM1, PIM2, PIM3, PINK1, PKDCC, PKMYT1, PKN1, PKN2, PKN3, PLK1, PLK2, PLK3, PLK4, PLK5, PNCK, PRAG1, PRKAA1, PRKAA2, PRKACA, PRKACB, PRKACG, PRKCA, PRKCB, PRKCD, PRKCE, PRKCG, PRKCH, PRKCI, PRKCQ, PRKCZ, PRKD1, PRKD2, PRKD3, PRKDC, PRKG1, PRKG2, PRKX, PRP4K, PSKH1, PSKH2, PSMB2, PSMC4, PSMD11, PSMD6, PTK2, PTK2B, PTK6, PTK7, PXK, RAF1, RET, RIOK1, RIOK2, RIOK3, RIPK1, RIPK2, RIPK3, RIPK4, RNASEL, ROCK1, ROCK2, ROR1, ROR2, ROS1, RPL11, RPL3, RPS13, RPS6KA1, RPS6KA2, RPS6KA3, RPS6KA4, RPS6KA5, RPS6KA6, RPS6KB1, RPS6KB2, RPS6KC1, RPS6KL1, RSKR, RYK, SBK1, SBK2, SCYL1, SCYL2, SCYL3, SGK1, SGK2, SGK3, SIK1, SIK2, SIK3, SLK, SMG1, SNRK, SPEG, SRC, SRMS, SRPK1, SRPK2, SRPK3, STK10, STK11, STK16, STK17A, STK17B, STK24, STK25, STK26, STK3, STK31, STK32A, STK32B, STK32C, STK33, STK35, STK36, STK38, STK38L, STK39, STK4, STK40, STKLD1, STRADA, STRADB, STYK1, SYK, TAOK1, TAOK2, TAOK3, TBCK, TBK1, TEC, TEK, TESK1, TESK2, TEX14, TGFBR1, TGFBR2, TIE1, TLK1, TLK2, TNIK, TNK1, TNK2, TNNI3K, TP53RK, TRIB1, TRIB2, TRIB3, TRIO, TRPM6, TRPM7, TSSK1B, TSSK2, TSSK3, TSSK4, TSSK6, TTBK1, TTBK2, TTK, TTN, TXK, TYK2, TYRO3, UHMK1, ULK1, ULK2, ULK3, ULK4, VRK1, VRK2, VRK3, WEE1, WEE2, WNK1, WNK2, WNK3, WNK4, YES1, ZAP70
